Paper: PMC5493646
Source: Rummagene, which extracts columns of genes from supplementary tables. Genes are given as human symbols even where the study used another organism, and not in the table's order.

Column: 41540_2017_Article_18.nxml--Gene_symbol
Caption: key feature of our approach is that the coefficients of the obesity score (Table **1**)  The 38 genes in the obesity score, and their associated coefficientsTGFBIMXRA5GUCY1A3FN1TIMP1PRRX1LYZMFAP5JCHAINST3GAL6IFI27SH3BGRL3C1QAGIMAP6FHL5SORBS2TFRCCOL6A1CADM3
Genes (19): APOL1, BICC1, CA3, CCDC80, CCN2, CD93, COL1A2, CRIP2, CTSS, EGFL6, EMP3, GPR183, KCTD12, PHLDA1, PLAC9, SPP1, SPX, SYNPO2, VGLL3

Column: 41540_2017_Article_18.nxml--Gene_symbol_1
Genes (19): C1QA, CADM3, COL6A1, FHL5, FN1, GIMAP6, GUCY1A1, IFI27, JCHAIN, LYZ, MFAP5, MXRA5, PRRX1, SH3BGRL3, SORBS2, ST3GAL6, TFRC, TGFBI, TIMP1
